Source: Rummagene, which extracts columns of genes from supplementary tables. Genes are given as human symbols even where the study used another organism, and not in the table's order.

Genes (7): AICDA, DNMT1, SMUG1, TDG, TET1, TET2, TET3
Column: epigenomes-08-00018.nxml-Table_1-Unnamed_0

Paper: PMC11130908
